Paper: PMC11069556
Source: Rummagene, which extracts columns of genes from supplementary tables. Genes are given as human symbols even where the study used another organism, and not in the table's order.

Column: 41467_2024_48144_MOESM2_ESM.pdf-11-Keygenein_sphingolipid_pathway
Genes (9): CDKN1A, FOS, HDAC2, MKRN1, ABCC1, BRMS1, PHB2, HDAC1, ABCG2

Column: 41467_2024_48144_MOESM2_ESM.pdf-12-PPARG
Genes (15): SPHK2, SPNS2, TRAF2, SPHK1, S1PR2, SET, MBTPS1, S1PR5, S1PR4, S1PR3, RIPK1, TERT, PTPA, S1PR1, PPARGC1B
